Gene lists read by software from the paper's tables and supplementary files (Rummagene). Names were converted to human gene symbols, whatever the organism studied; row order is not kept.

Genes (8): C3 C6 C9 C4A C12orf57 C5 C2 C7
Column: idr-13-3267.nxml--Unnamed_0
Caption: patient who was newly diagnosed with nasopharyngeal carcinoma and was undergoing radiotherapy and chemotherapy (**Table 1**)  Evaluation of COVID-19 Infection of Three ClustersIgMIndex1C1C2C3Index2C4C5C6C7Index3C8C9C10

Paper: PMC7522516
